Paper: PMC9051057
Source: Rummagene, which extracts columns of genes from supplementary tables. Genes are given as human symbols even where the study used another organism, and not in the table's order.

Column: 41419_2022_4850_MOESM4_ESM.docx-0-ABCA3
Caption: somatic cells from three patients diagnosed with immune AA and three healthy controls (Table **1**)  Supplementary Table 1
Genes (26): CEBPA ATM CDKN2A CALR CTC1 CCT3 BCORL1 CCT4 BRIP1 BRAF CCT2 CBL CBLB ATRX CCT5 ABL1 BLM CCT6A CBLC CCT7 CCT8 CDAN1 BCOR BRCA2 ASXL1 CSF3R

Column: 41419_2022_4850_MOESM4_ESM.docx-0-CUX1
Caption: somatic cells from three patients diagnosed with immune AA and three healthy controls (Table **1**)  Supplementary Table 1
Genes (26): DCLRE1B FANCL FBXW7 DNMT3A ELANE G6PC3 DKC1 ETV6 FANCD2 DDX41 FANCI EZH1 FANCC FANCB FANCA FANCM FLT3 DIDO1 FANCF EZH2 FANCG DHX36 GATA1 DDX11 GATA2 FANCE

Column: 41419_2022_4850_MOESM4_ESM.docx-0-GFI1
Caption: somatic cells from three patients diagnosed with immune AA and three healthy controls (Table **1**)  Supplementary Table 1
Genes (26): IDH1 GRHL2 NAF1 KDM6A MRE11 HAX1 IRF1 IKZF1 JAK1 KRAS MUC5B LIG4 NOTCH1 JAK3 JAK2 GNAS NOP10 IDH2 MPL MYC HRAS NHP2 MYD88 KIT NBN KMT2A

Column: 41419_2022_4850_MOESM4_ESM.docx-0-NPM1
Caption: somatic cells from three patients diagnosed with immune AA and three healthy controls (Table **1**)  Supplementary Table 1
Genes (26): PHF6 PCNA PTEN PIGA STN1 PIF1 RAD51C RPL35A PTGES3 RPS24 RPS19 RPL15 PEG3 RPL11 RPL5 RPS10 POT1 PALB2 RAD21 PDGFRA PARN PML PRF1 RPS17 NRAS PTPN11

Column: 41419_2022_4850_MOESM4_ESM.docx-0-RPS26
Caption: somatic cells from three patients diagnosed with immune AA and three healthy controls (Table **1**)  Supplementary Table 1
Genes (25): SFTPC TERF1 TEN1 SLX4 SF3B1 STAG2 TCP1 SFTPA1 RUNX1 RUVBL1 SMC3 SBDS SHQ1 SFTPA2 SAMD9L SFTPB RTEL1 RPS7 SETBP1 SRP72 RUVBL2 SH2B3 SMC1A SRSF2 STAT3

Column: 41419_2022_4850_MOESM4_ESM.docx-0-TERF2
Caption: somatic cells from three patients diagnosed with immune AA and three healthy controls (Table **1**)  Supplementary Table 1
Genes (16): THPO U2AF2 WRAP53 U2AF1 TINF2 TET2 TP53 WAS TERF2IP ZRSR2 USB1 TPP1 WT1 TGS1 WRN ZBTB48
